Gene lists read by software from the paper's tables and supplementary files (Rummagene). Names were converted to human gene symbols, whatever the organism studied; row order is not kept.

Genes (609): GET1, GABRA1, SLC1A4, MAPK8, CHKA, AKR1B1, ABCC2, TNFRSF1A, TTN, IL17A, CYP7A1, ADA, PLA2G2A, TNFSF10, HSD11B1, KCNT1, HTR2A, HSPB1, CXCL2, INSR, ALDH1B1, RHO, GGT6, GPR158, CCL27, MTO1, BDNF, TNFRSF21, SLC22A2, TGM6, MSRB1, SLC1A3, FABP1, APOC3, POU2F1, AGER, EDN1, SOX4, APP, GHRL, CAT, MCL1, SLC17A5, CSAD, PPARG, GCLC, SNCA, MYCN, YOD1, DNM3, NPY, TNF, ATP8B1, PATZ1, SLC27A5, SLPI, DRD1, BAAT, LTF, APRT, ABCC1, SLC6A1, GABRG2, CNDP1, HSPA1A, ITGA5, CYP27A1, FAAH, GHR, TRPV1, RPE65, SLCO1C1, BIRC5, GAPDH, FURIN, AOX1, GCK, NLRP12, DDAH2, EPX, PTEN, IGF2, GAMT, C1S, NOTCH3, F2R, MAP3K5, GUCA2A, ABCG8, HP, ALDH1L1, HSP90B1, CTH, HMGB1, SLC27A1, TXN, SLC19A3, ABCB11, MTARC2, CHRM3, ALDH1A3, PDX1, ALDH3B1, GLUD2, AKT1, MAPK10, UPB1, EZH2, GJB2, CRH, GLUD1, TGFB1, AGT, FMO3, RAF1, CNTN6, PIK3CA, IRS1, LDLR, BTD, ASPA, CELF1, SLC16A1, IL6, CPQ, SRC, APOA1, GADL1, REN, ACSS2, SOD1, SLC6A14, EHHADH, PC, PPARA, SLC5A6, TESC, FYN, ABCC10, ERBB4, FMO2, ENTPD2, CYP3A4, GLRA1, FMR1, IAPP, ALOX15, FBXW7, GABRA3, RPS27A, PRTN3, SGK3, PLPBP, NOTCH1, ARSH, RCVRN, SLC9A3, EGR1, SOD2, ABAT, NR1H2, TP53, NARS2, PXDN, FABP2, KLF2, SERPINA1, ARG2, CYBA, FXYD1, BLVRB, PIK3CG, MYLK, SYK, MS4A1, SRF, ESRRB, SLC5A1, NCOA3, STAT5B, SLC6A8, NOVA1, KCNQ1, GABRD, VDR, PTPN3, SLC22A5, SLC22A1, HPN, GABRB1, GRK6, RLBP1, ASRGL1, CES1, FADD, PIK3R1, ANXA5, SIRT1, ENPP7, SCNN1A, LRRC8E, NOS2, LOX, PSPH, XDH, TRADD, MAPK1, SLC22A8, GRIN2B, MMP2, GATM, CALB1, ZAP70, SLC6A6, OPRM1, PFN2, GARS1, CASP3, CPA6, AGMAT, OLR1, HTT, HLA-C, HSP90AA1, LPL, GABRP, GABRB3, MYB, CALM1, DUSP1, KRIT1, GLRB, PNLIP, PDK2, CAMK2G, ADCY1, CCND1, CS, NFAT5, IL2, ATXN1, KPNA2, F3, DAO, UBC, ALOX15B, PLK1, GLS, MAPK14, GABRG1, APOB, GAST, FMO1, HSD17B4, BCL2, SLC25A17, RNASE3, ADCY10, ITGB1, PHGDH, CYCS, NR1H4, GABRA4, LYN, GATA4, GORASP1, MS4A6E, GSTP1, GGT1, CYP7B1, CSN1S1, MAPK3, AKR1D1, TIMP1, ACP1, TRPC6, ALB, ALOX5, FABP6, PLA2G1B, KCNJ11, SLC38A4, CBS, LRRC8B, GAL, PRKAB1, RXRA, ACE, SLC36A1, ABCG5, CREB1, MS4A5, SLIT2, MSRA, ALDH3A2, SMC2, ATP2A3, TP63, VCL, SORD, GABRR1, SCT, TXNIP, KYNU, C19orf12, ABCA4, DPYD, SCN8A, INS, COA6, GABRB2, GOT2, FABP3, DMD, ARL6IP5, MTDH, GABRA5, PIK3CB, FOXA1, CASP8, OCLN, RAPSN, SLC38A1, GTPBP1, ADIPOQ, CEL, CD36, WNK3, SLC7A11, S100B, YY1, HMOX1, XBP1, IL1B, ADSL, RNASE1, DAOA, GYPE, HOXB7, FABP5, CCNC, SLC4A1, IL1A, CFL1, NES, SLC10A2, SLC15A1, SLC6A18, MOCS3, HPRT1, MAPT, SLC2A2, SLC38A2, PTGS2, GABRA6, PLA2G4A, AMACR, CLPS, VDAC1, NTS, KCNK1, NT5C, ALDH3A1, GLRA2, SLC6A12, SLC8A1, AGXT, NOS3, ABCB4, GSR, MSRB2, PRDX1, GATA1, CFTR, GAD2, WT1, GABRQ, FMO5, MS4A14, ENO2, SLC12A2, GRM5, MRGPRD, PNPO, ALDH4A1, GCG, SLC35F3, STAT5A, ACKR1, FGFR2, SLCO2A1, IDO1, ALDH2, SLC6A11, QDPR, SST, SPESP1, CSMD1, PRKCZ, PVALB, FGF1, GJA1, SGK1, SLCO4A1, MUC4, IDE, GFAP, MBP, CRYAB, ATP8A1, SOX2, ALDH3B2, PNOC, FGF19, CYP2E1, MMP13, S1PR2, MS4A7, FMO4, TUG1, ARG1, UCP2, GPLD1, LIMK2, TMPRSS15, NCF2, DUSP19, UGT1A1, PCSK6, GLRA3, SLC6A13, SLC16A6, F12, ADPRH, DDC, PPCS, MC4R, NR5A1, TSPO, MSMB, CARNS1, GGT7, JAK2, BAX, NAGLU, SCARB1, PTK2, FGFR4, ADO, CHRNA7, OGDH, GABRG3, NFE2L2, LRG1, CAV1, ABCC4, ABCB1, IGFBP5, ALPL, HSPA8, EGFR, LPO, SCNN1B, EPO, GTPBP3, MOCS2, GABRA2, MAP3K21, LRRC8A, CDKN1B, VIP, SLC16A10, SLC22A13, CASP9, HMGCR, JUN, SUOX, TJP1, OVGP1, VEGFA, CACNA1B, CXCL8, SERPINF2, MMP9, SLC1A1, HNF4A, ODC1, LEP, TEAD1, FOXQ1, CAST, STAT3, NPPA, TENM4, SRD5A1, TRAF3, AURKA, NR1H3, ACVR1B, CYP2D6, CYBB, ALOX12, PDP1, IFNG, B2M, CCK, PER2, DRD2, HSD11B2, ITGA2, ALDH9A1, EGF, CHUK, ABCC11, CD1D, DLD, SLCO1B1, UCHL1, PAH, TPH1, GAD1, YAP1, MTOR, ABCG2, SLCO2B1, CP, GABRE, ABCC8, GLUL, ABCC3, SUCLG1, GPBAR1, SLC10A1, MMP1, UTRN, AFP, NUMA1, STAT1, SCRN2, TCF7L2, SLC27A6, FAAH2, GABBR1, PSAP, TF, SCNN1G, SLC5A3, SLC51B, MUC20, ALDH7A1, PARP1, IGF2BP2, SLC27A2, LIN28A, SMURF2, F5, ELANE, RGS7, POMC, SLCO1B3, AKR1C4, NT5C2, GBA1, PTK2B, RASSF10, SLCO3A1, PCDH1, MPO, F2, PDXK, IGF1, GDAP2, MOCS1, MAOB, CDC42, TIMP2, HSF1, LRRC8D, GPT, ALDH5A1, LRRC8C, SLC5A2, GGT5, SLC3A1, PDLIM3, GPHN, CD40LG, FGF2, KCNQ2, SREBF1, DHRS9, PRR15L, SLC7A5, FAS, RGS1, SULT2A1, SLC51A, SLC22A6, CTNNB1, NR3C2, PON1, SLCO1A2, TERT, TRMU, SOAT1, BBC3, GRM3, CLCN3, OXTR
Column: 6610564.f2.xlsx-Sheet1-CDO1

Genes (46): PDCD1LG2, TNFRSF8, CD40, CD44, CD28, TNFSF14, CD48, TMIGD2, ICOSLG, CD200R1, TNFSF4, LGALS9, HAVCR2, HHLA2, CD40LG, CD80, CD244, TIGIT, TNFRSF18, BTLA, NRP1, CD86, CD200, VSIR, TNFRSF9, KIR3DL1, PDCD1, LAIR1, CD274, CD276, TNFSF18, CD160, BTNL2, TNFRSF4, ADORA2A, LAG3, CD70, VTCN1, IDO2, TNFSF15, TNFRSF25, CD27, TNFRSF14, ICOS, TNFSF9, CTLA4
Column: 6610564.f4.xlsx-Sheet1-IDO1

Paper: PMC12672081
